Paper: PMC10666228 (part 3 of 4)
Source: Rummagene, which extracts columns of genes from supplementary tables. Genes are given as human symbols even where the study used another organism, and not in the table's order.

Column: ao3c06448_si_002.xlsx-Datasets_S2-Unnamed_9
Caption: ao3c06448_si_002.xlsx
Genes (1413): A2ML1, A4GALT, ABCC9, ABLIM2, ABRAXAS2, ACAD8, ACAP3, ACKR3, ACOT1, ACOT9, ACTN1, ACTN2, ACTR3B, ACTR3C, ADAMTS2, ADAMTS3, ADAMTS9, ADAMTSL1, ADARB2, ADCY5, ADCY8, ADCYAP1, ADGRB1, ADGRB2, ADGRF5, ADGRL1, ADGRL4, ADRA2A, AGAP2, AGPS, AHCYL1, AHCYL2, AHNAK2, AKAP17A, AKIRIN1, AKIRIN2, ALDH18A1, ALDH1A2, ALDH1B1, ALDH1L1, ALDOC, ALG10, ALG10B, ALKBH2, ALOX5AP, AMER1, ANG, ANGEL1, ANGPT1, ANGPTL2, ANKH, ANKRD12, ANKRD13A, ANKRD28, ANKRD36, ANKRD50, ANO5, ANO6, ANOS1, ANXA6, AP1B1, AP1M2, AP3D1, AP3S1, APBA1, APEH, APEX1, APLP1, APPL1, AQP3, AQP5, AQR, ARB2A, ARF4, ARHGAP1, ARHGAP12, ARHGAP21, ARHGAP6, ARHGEF10L, ARHGEF2, ARHGEF26, ARHGEF3, ARHGEF37, ARL17A, ARL17B, ARL2, ARL5B, ARMC1, ARMC2, ARPIN, ART5, ASIC2, ASNS, ASRGL1, ASS1, ASTN1, ATAD3A, ATAD3B, ATF2, ATG12, ATG4D, ATL3, ATP10A, ATP11C, ATP13A1, ATP5IF1, ATP6V0B, ATP8A1, ATP8A2, ATP9A, ATXN10, ATXN7L1, B3GALNT1, B3GALT1, B3GAT1, B3GAT2, B3GAT3, B3GNT5, BACH1, BAG2, BAIAP2L1, BAMBI, BBX, BCR, BEND4, BEST2, BEX1, BLOC1S5, BLTP3A, BLVRA, BMP2, BMP7, BMP8A, BMPR1B, BNIP2, BOC, BOD1, BOLA1, BOLA2, BOP1, BORCS6, BRD1, BRINP1, BRINP2, BRPF3, BTNL9, BYSL, C16orf89, C18orf21, C1QL4, C1orf122, C21orf91, C2CD5, C3orf18, C5orf63, C6orf132, CA10, CA12, CA4, CA8, CACHD1, CACNA1G, CACNA2D2, CACNA2D3, CACNG3, CACNG4, CACNG8, CALHM6, CAMK2G, CAMTA2, CANX, CARD19, CARMIL1, CARMIL3, CARTPT, CASKIN2, CAST, CBLB, CBLN2, CBR1, CCDC152, CCDC169, CCDC3, CCDC43, CCDC47, CCDC71L, CCDC80, CCDC85A, CCDC85B, CCDC85C, CCDC86, CCDC9B, CCHCR1, CCNG2, CCNI2, CD14, CD46, CD52, CD55, CD81, CD99, CDC14B, CDC42, CDH10, CDH13, CDH7, CDK16, CDK19, CDK2AP2, CDK8, CDR2, CDYL, CEBPZOS, CEP112, CEP290, CEP43, CEP85L, CFAP20DC, CFL2, CHL1, CHMP4C, CHRD, CHRM3, CHRNA3, CHRNB4, CHST11, CHST15, CHST2, CHURC1, CIAO2A, CIBAR1, CIITA, CIPC, CITED4, CIZ1, CKLF-CMTM1, CLASRP, CLDN3, CLEC2A, CLGN, CLPP, CLVS1, CLVS2, CMTM6, CMTM7, CMTR2, CNNM1, CNOT6L, CNPY1, CNPY3, CNTN2, CNTN3, CNTN5, CNTNAP3B, CNTNAP4, COCH, COL19A1, COL1A2, COMMD6, COPA, COPS7A, COPS8, COQ10B, CORO2A, COX4I1, COX7A1, COX7B, CPEB3, CPLX2, CPQ, CPS1, CPSF1, CPSF4, CPSF6, CPT1C, CREBZF, CREG1, CRELD2, CREM, CRH, CRHBP, CRK, CRYAB, CSMD3, CSPP1, CTBP2, CTCFL, CTDSPL, CTNNA2, CTNNA3, CTPS2, CTSO, CTXN3, CUX1, CXCL14, DACT1, DAG1, DAZAP1, DBX1, DBX2, DCAF5, DCC, DCPH1, DDB2, DDHD2, DDI2, DDX19B, DDX39B, DDX54, DEF6, DENND11, DERA, DHRS3, DHX36, DHX58, DIAPH2, DIXDC1, DKK2, DLEU7, DLG1, DLG2, DLGAP2, DLX1, DMTF1, DNAH14, DNAJC22, DNAJC27, DNAJC3, DNER, DNM3, DOCK3, DORIP1, DPF3, DPM3, DPPA2, DPPA4, DPYSL3, DRC10, DRC5, DRP2, DSC2, DSC3, DSCAM, DTNA, DTNB, DTWD1, DTX4, DUS1L, DVL1, DYNC1I1, DYSF, ECI1, EDIL3, EDN3, EEA1, EEF1AKMT2, EEPD1, EFCAB10, EFCAB13, EFHD1, EFHD2, EFNA2, EGFL6, EGFR, EGLN3, EHHADH, EID2, EIF2B5, EIF4H, ELK3, ELMO2, ELMOD3, EMID1, EML5, EMX2, EN2, ENHO, ENOSF1, ENOX1, ENPP4, ENTPD1, EPB41, EPB41L4B, EPDR1, EPHA6, EPHA8, EPN2, EPOP, ERBB3, ERCC2, ERMN, ERRFI1, ESRRG, ETNPPL, EXD3, EXPH5, EYA1, F8, F8A1, F8A3, FAAH, FADS1, FADS6, FAM110A, FAM114A2, FAM13A, FAM149A, FAM167A, FAM168A, FAM181A, FAM193A, FAM3C, FAM43A, FAM91A1, FAT4, FBLL1, FBN3, FBXO25, FBXO27, FBXO32, FBXO7, FBXW4, FEM1B, FERMT2, FES, FEZ1, FGF13, FGF9, FGFR2, FGFRL1, FHIP2B, FIG4, FLACC1, FLRT1, FN1, FNBP1, FNDC3B, FOLH1, FOLR1, FOSL1, FOXB1, FOXD3, FPGT, FRAS1, FREM2, FRMD4B, FRMPD1, FRMPD4, FRRS1, FRRS1L, FRYL, FSBP, FSTL4, FTH1, FUT9, FXYD1, FZD1, FZD7, FZD9, GAB1, GABRA1, GABRA2, GABRA3, GABRA4, GABRB1, GABRG3, GABRR1, GALM, GALNTL6, GAREM1, GBGT1, GCFC2, GCHFR, GCLC, GCN1, GCNT2, GDI2, GFM2, GFRA1, GFRA3, GJD2, GLI1, GLIPR1L2, GLRA3, GLRX3, GLT1D1, GLYAT, GMPPA, GMPR2, GNA14, GNAL, GNG12, GNG8, GOLPH3L, GOSR1, GPAA1, GPD1, GPKOW, GPLD1, GPM6B, GPR12, GPR158, GPR27, GPR37L1, GPR63, GPRASP2, GPRASP3, GPS1, GPX1, GREB1, GRHL1, GRIA3, GRIK2, GRIK3, GRIN1, GRIN2A, GRIP1, GRM1, GRM2, GRM3, GRM4, GRM8, GRPR, GSN, GSTZ1, GTF3C1, GTPBP1, GUCY1A1, GUCY1B1, H1-0, H1-1, H3-3B, H3C12, HACL2, HAP1, HAPLN1, HAUS5, HCN4, HDAC11, HEMK1, HERC3, HES3, HEXD, HIGD1A, HLA-B, HLA-C, HLA-DOA, HMCN1, HOOK1, HOXA10, HOXA2, HOXA4, HOXA5, HOXA6, HOXA7, HOXA9, HOXB3, HOXB6, HOXB8, HOXC10, HOXC4, HOXC5, HOXC6, HOXC9, HPS1, HS3ST3A1, HS3ST3B1, HS3ST5, HS6ST3, HSD17B12, HSDL1, HSPA12A, HSPA1A, HSPB3, HSPB8, HTATIP2, HTR2C, HTR3A, HYAL2, HYI, IBTK, ICE2, ID3, IDH3B, IDS, IFFO2, IFI44, IFIT3, IFNGR2, IFRD1, IFT172, IFT52, IFT88, IGDCC3, IGF2, IGF2BP3, IGFBP7, IKBKE, IMMP1L, INHBA, INPP4B, INPP5B, INSIG2, INSR, INSYN1, IPO5, IQCN, IQGAP1, IRAG1, IREB2, IRX2, IRX5, IST1, ITGA7, ITPRID2, ITPRIP, ITSN1, JAZF1, JDP2, JKAMP, JMJD8, JOSD1, KANK1, KATNB1, KCNA1, KCNA2, KCNA3, KCNB2, KCNC2, KCND2, KCNH3, KCNIP2, KCNJ11, KCNJ12, KCNJ3, KCNJ4, KCNJ6, KCNK10, KCNK2, KCNN2, KCNQ2, KCNQ5, KCNT1, KCNV1, KCTD12, KCTD20, KDM5C, KHDRBS2, KIF26A, KIF26B, KIRREL3, KLF8, KLHL13, KLHL17, KLHL2, KLRF2, LACC1, LAMA1, LAMC1, LAMP5, LAMTOR5, LAYN, LCK, LCN9, LEF1, LHFPL1, LHFPL3, LHFPL6, LHX1, LHX5, LIN7A, LMNTD1, LMNTD2, LPAR1, LPAR3, LPAR4, LPIN1, LRFN2, LRFN5, LRIG3, LRP1B, LRRC1, LRRC17, LRRC27, LRRC34, LRRC4C, LRRC61, LRRC7, LRRC75A, LRRC8B, LRRK2, LSM11, LSM2, LSM6, LSM8, LSR, LYL1, LYPLAL1, LYRM7, LYSET, LZTS2, MAB21L2, MACROD1, MAD2L2, MAF1, MAGEE1, MAGEH1, MAGI1, MAGI2, MALT1, MAML2, MAN1A2, MAN2A1, MAP1A, MAP2K6, MAP3K12, MAP4K2, MAP6D1, MAP7, MAP7D1, MAPK3, MAPK8IP3, MASP1, MAST3, MAST4, MATCAP2, MATN2, MBD5, MCCC2, MCUR1, MDGA2, MECP2, MED25, MEGF8, MEGF9, MERTK, METRN, METTL16, METTL18, METTL25B, METTL8, MFF, MGAT2, MGLL, MGST1, MICA, MIF4GD, MIMS2, MINDY2, MLC1, MMP10, MMS19, MNAT1, MNX1, MOB4, MPC1, MPC2, MRAS, MRPL19, MRPL38, MRPL42, MRPL46, MRPS2, MRPS27, MRRF, MSC, MSX1, MTA3, MTERF4, MTG2, MTMR3, MTRF1, MTUS1, MTUS2, MUSTN1, MYCBP2, MYL11, MYL5, MYLIP, MYO1D, MYOZ3, MZT1, N4BP2, NAALAD2, NABP2, NAP1L5, NAT1, NBAS, NBEAL2, NCAM2, NDNF, NDP, NDUFAF2, NDUFB11, NDUFB8, NEFM, NELL2, NFASC, NFATC1, NFE2L1, NFIA, NFIB, NFRKB, NHEJ1, NHERF1, NHLH2, NHLRC1, NIPAL2, NKIRAS1, NKX6-2, NLGN3, NLRP2, NPHP3, NPIPB15, NPIPB2, NPPB, NPPC, NPR3, NPY, NPY1R, NR2F1, NR3C1, NR5A2, NREP, NRG2, NRIP3, NRXN3, NSDHL, NT5DC3, NTN1, NUDT10, NUDT11, NUP188, NXPH1, NXPH3, OFD1, OLA1, ONECUT2, OPA1, OPN1SW, OSTM1, OTULINL, OTX2, PACSIN1, PAIP2B, PAK3, PAK6, PALB2, PALMD, PAPSS2, PARD3, PARP10, PARP8, PAX2, PAX3, PAX6, PAX8, PBX2, PCDHAC2, PCDHGA2, PCDHGB1, PCLO, PCMTD1, PCNX2, PCNX3, PCP4, PCSK2, PCSK6, PCYT1B, PDE5A, PDIA3, PDPN, PEA15, PERP, PHACTR3, PHF21B, PHF3, PHYHIPL, PICALM, PID1, PIGH, PIK3CB, PIK3R1, PIK3R2, PIN4, PINX1, PIP4K2B, PIP4P2, PJA1, PKIB, PKN1, PLCH1, PLEKHF2, PLIN2, PLIN3, PLK5, PLPP2, PLPPR1, PLXDC1, PLXDC2, PLXNA2, PLXNA4, PMEL, PMS2, PNOC, PNPO, POC5, POFUT1, POLD3, POLDIP3, POLG, POLR3K, POMGNT1, POP1, POSTN, POU2AF1, PPA1, PPARGC1A, PPDPF, PPM1J, PPP1CC, PPP1R12C, PPP1R13L, PPP1R14C, PPP1R1A, PPP2CB, PPP2R3C, PPP2R5D, PPP6R2, PPT1, PRDM11, PRDM5, PRELID2, PRELID3B, PRIMPOL, PRKCB, PRKCE, PRMT8, PRORP, PRP4K, PRPSAP1, PRR5, PRRC1, PRRX1, PRTFDC1, PSEN2, PSMA3, PSMD11, PSMD5, PSMG2, PSTPIP2, PTCH1, PTDSS2, PTGFRN, PTGR1, PTHLH, PTN, PTPN23, PTPN4, PTPRB, PTPRC, PTPRE, PTPRH, PTPRN2, PTPRR, PTPRZ1, PTRH2, PUS7L, PUSL1, QNG1, QRSL1, R3HCC1, R3HDM1, RAB11FIP1, RAB11FIP4, RAB14, RAB42, RAB43, RAD54L2, RADIL, RAI2, RALY, RANGAP1, RAP1B, RAP1GDS1, RAPGEF2, RAPGEF6, RARRES2, RASA4B, RASGRF1, RASIP1, RASSF8, RBM6, RBP4, RCAN2, RCOR1, RDX, REEP6, RERGL, RETREG1, REV1, RGPD2, RGPD6, RGS17, RGS3, RGS4, RHEBL1, RHNO1, RHOT2, RHOU, RIBC1, RIC3, RIMS1, RIMS4, RIN1, RIOX2, RIPK2, RIPK4, RIPOR2, RNASE1, RNASE10, RNASE4, RNF122, RNF123, RNF175, RNF214, RNF5, RNPS1, ROBO3, ROR1, RORB, RPL3L, RPRD1B, RPS6KA5, RPS6KA6, RPS6KB2, RPS6KL1, RPSA2, RRAGB, RSF1, RSPO3, RTL1, RTN2, RUBCNL, RUMY3, RUNX1T1, RYBP, RYR2, S100B, SACK1H, SALL3, SAMD12, SAP30L, SASH1, SATB2, SBF2, SCFD1, SCHIP1, SCN2A, SCN2B, SCN3A, SCN8A, SCNM1, SCRT1, SCRT2, SEC14L2, SEC22A, SEC22B, SELENOF, SEMA3A, SEMA3D, SEMA3F, SEMA4B, SEMA6A, SEMA6D, SENP3, SENP8, SEPTIN6, SERINC5, SERTAD4, SETD3, SETD4, SEZ6, SF3A2, SF3B3, SFR1, SGCB, SGK3, SGPP1, SGSM1, SGSM3, SH2D5, SH3BGRL, SH3RF3, SHBG, SHMT2, SHROOM2, SKAP2, SKIL, SLAIN2, SLC10A4, SLC11A2, SLC12A5, SLC12A9, SLC15A4, SLC16A10, SLC16A9, SLC17A5, SLC22A15, SLC24A2, SLC25A18, SLC25A28, SLC25A35, SLC26A6, SLC27A2, SLC2A5, SLC30A1, SLC30A3, SLC31A1, SLC33A1, SLC33A2, SLC35A5, SLC35B2, SLC35B3, SLC35F2, SLC38A3, SLC39A11, SLC39A9, SLC40A1, SLC46A3, SLC6A1, SLC6A15, SLC6A7, SLC6A9, SLC7A2, SLC8A1, SLC8A3, SLCO5A1, SLITRK3, SMAD2, SMAP1, SMARCA2, SMCHD1, SMIM13, SMOC1, SMPDL3A, SMYD3, SNRNP35, SNRPA, SNRPD2, SNRPD3, SNTG1, SNX10, SNX15, SNX16, SNX9, SOCS5, SOCS6, SOD1, SOD2, SORL1, SOX11, SOX6, SP3, SPATA18, SPATA7, SPDYE2, SPG21, SPHKAP, SPINT1, SPOCK3, SPOUT1, SPP1, SPPL2A, SPRED1, SPTSSB, SRD5A1, SRGAP2B, SRGAP2C, SRP68, SRR, SSBP4, SSNA1, ST6GAL1, STAMBPL1, STARD8, STAT4, STK38L, STMN2, STRN4, STX1A, STXBP5, SUCO, SUGT1, SUMF1, SUMO1, SUMO2, SURF6, SV2C, SYBU, SYN3, SYNE2, SYT17, SYT2, TAC3, TAF11, TAF13, TAF1A, TAF8, TAFA4, TAFA5, TANC1, TANC2, TAOK2, TAOK3, TAX1BP1, TBC1D10B, TBC1D17, TBC1D19, TBC1D2, TBC1D4, TBCD, TBX2, TCEAL4, TCEAL5, TCEAL7, TCF4, TCTA, TDG, TDRKH, TEAD4, TEDC1, TENM1, TF, TFAP2A, TFCP2, TFPT, TGFB2, TGFBI, TGFBR3, THAP2, THAP4, THEMIS2, THRB, THSD1, THUMPD2, THY1, TIFA, TIMP4, TJAP1, TKT, TKTL1, TLE3, TM7SF3, TMBIM4, TMEM108, TMEM121, TMEM131L, TMEM132D, TMEM135, TMEM177, TMEM229B, TMEM245, TMEM248, TMEM51, TMEM54, TMEM63B, TMEM69, TMEM91, TMLHE, TMPRSS5, TMT1A, TMT1B, TNFRSF19, TNFRSF1B, TNRC6A, TOR1AIP2, TOX4, TP53RK, TPD52, TPST1, TRAF4, TRAM1, TRIL, TRIM21, TRIM25, TRIM28, TRIM61, TRIM68, TRIM9, TRIP6, TRIR, TRPC4AP, TRPS1, TSC1, TSHZ2, TSKU, TSPAN12, TSPAN15, TSPAN2, TSPAN4, TTC5, TTC7A, TTI2, TTLL11, TUBB2B, TWIST2, TXNL4B, UBASH3B, UBB, UBE2A, UBE2M, UBE2QL1, UBL3, UBXN11, UNC119, UNC5D, UQCR10, URI1, USP25, USP3, USP38, USP4, UXS1, VAMP1, VAMP3, VANGL1, VASH1, VASH2, VEGFA, VEGFC, VIP, VPS18, VPS36, VPS4B, VPS53, VTI1B, VWC2, VWCE, WDSUB1, WIPI2, WNT7A, WWC3, XKR4, XYLT1, YES1, YIPF6, YPEL3, YY1, ZBTB16, ZBTB44, ZBTB49, ZBTB7C, ZC3H13, ZCCHC12, ZDHHC15, ZFP28, ZFP42, ZIC1, ZIC2, ZIC3, ZIC5, ZKSCAN5, ZNF138, ZNF177, ZNF22, ZNF239, ZNF253, ZNF26, ZNF280D, ZNF281, ZNF319, ZNF335, ZNF354C, ZNF385D, ZNF396, ZNF417, ZNF436, ZNF439, ZNF496, ZNF518B, ZNF536, ZNF544, ZNF550, ZNF558, ZNF559, ZNF562, ZNF569, ZNF57, ZNF578, ZNF585A, ZNF628, ZNF641, ZNF654, ZNF674, ZNF675, ZNF687, ZNF703, ZNF704, ZNF717, ZNF746, ZNF75A, ZNF765, ZNF785, ZNF787, ZNF829, ZNF835, ZNF845, ZNF850, ZNF98, ZNRF2, ZSCAN30, ZXDA

Column: ao3c06448_si_002.xlsx-Datasets_S2-Unnamed_12
Caption: ao3c06448_si_002.xlsx
Genes (619): AACS, AARSD1, ACBD5, ACO1, ACSM3, ACTR10, ACTR6, ACVR2A, ACYP2, ADAT3, ADCK2, AFG2B, AGO2, AKIP1, AKR1C3, ALG12, ALK, ALPK1, AMDHD1, AMPD3, ANGPTL1, ANKRD52, ANTKMT, APC, APLF, APMAP, APOBEC3F, APPBP2, APRT, ARHGAP31, ARID1A, ARID3A, ARID3B, ARIH2, ARMC1, ARTN, ASB16, ASCL1, ASPRV1, ASPSCR1, ATF7, ATIC, ATL2, ATN1, ATP1A1, ATP1B2, ATP6V1H, ATXN2, B9D2, BABAM2, BAK1, BASP1, BCAT2, BCL9, BHLHE41, BICRA, BLOC1S2, BORCS7, BRD4, BTBD17, BUB3, BZW2, C1QTNF3, C1orf162, CACNB2, CAMKV, CAND2, CASP4, CBX5, CBY1, CC2D2B, CCDC117, CCDC22, CCDC25, CCDC82, CCDC88C, CCSAP, CD24, CD2AP, CDK5R1, CEMP1, CEP164, CEP250, CER1, CERS1, CFAP184, CFAP263, CHD3, CHDH, CHEK1, CHMP2B, CKLF, CKMT2, CLCN3, CLK4, CNDP2, CNNM2, CNPY2, CNPY3, CNTNAP2, COG3, COL11A1, COL20A1, COL22A1, COL5A3, COL9A3, COPZ1, CORT, CPNE4, CPT2, CREB3L2, CRISPLD1, CRMP1, CRPPA, CSPP1, CSRP2, CSTF1, CTSC, CTSS, CUX2, CWC25, CXCL2, DCAF17, DCTN6, DCUN1D2, DDTL, DDX41, DGKE, DHRS11, DIO3, DIPK2A, DIRAS2, DIS3L2, DLG4, DNAJC18, DNPEP, DOK1, DPCD, DPF3, DPY19L2, DPYD, DRAM1, DROSHA, DSG2, DUSP15, DYRK1B, EEF1AKMT2, EFHC2, EFNA5, EFNB1, EGFLAM, EGLN2, EGR2, EGR3, EGR4, EIF4E2, EIF4EBP1, EIF4EBP3, ELMO1, EMD, EMX1, ENKUR, ENO2, ENOX2, EPHA3, ERBB4, ERFE, ERLIN1, ERO1A, ETFA, ETFRF1, ETNK1, ETV1, EXOSC9, FAF2, FAM3A, FBF1, FBP1, FBXW5, FGD6, FGF23, FGF8, FKBP4, FKBPL, FPGS, FPR1, FRAS1, FRMD8, FTO, FUZ, GABARAP, GABPB2, GABRP, GAS6, GATAD2B, GATM, GDPD5, GFPT2, GHDC, GIN1, GLI2, GMDS, GNPDA2, GOPC, GPANK1, GPCPD1, GRIA4, GRID2, GRIPAP1, GRSF1, GSDME, GSPT2, GSTM1, GTF2IRD2B, GULP1, H2BC13, HDGF, HEXB, HIPK4, HIRIP3, HIVEP2, HLTF, HMX2, HNRNPD, HOXA4, HPS1, HSD17B7, HSDL2, HSPA1L, HSPA4, HYCC2, IER5, IFI44L, IFITM2, IFNAR2, IFT25, IFT57, IGFBP3, IGSF11, IKBKG, IL11RA, IMPDH1, INMT, INTS15, IPCEF1, IQCE, IQSEC2, IRAG2, IRAK1BP1, IRF2, IRF7, ITM2C, ITPR2, JAK1, JOSD2, KAT6B, KAT7, KCNMB3, KCTD3, KDM5A, KIF21B, KLC2, KMT2D, KRTCAP2, L3MBTL3, LAPTM4A, LARP4B, LDB1, LDLRAP1, LDOC1, LEO1, LIN7A, LIPE, LIPG, LIX1, LLGL2, LMAN2L, LMBRD2, LMO1, LRRC3, LRRIQ1, LRRN1, LTBP1, MACROD2, MAFK, MAP2, MAP2K7, MAPDA, MAPK8IP2, MAPKBP1, MARCHF3, MARCHF7, MAVS, MBOAT1, MBOAT2, MBP, MCM2, MEAF6, MED30, MED4, MEIS1, METAP2, METTL13, METTL2A, MEX3D, MFAP2, MGMT, MID1, MIEF1, MINPP1, MIS18A, MLLT3, MLXIP, MMP11, MNT, MOCOS, MOCS1, MORN1, MPPE1, MROH1, MRS2, MSL3, MSR1, MSRB2, MT-ATP8, MT-CYB, MT-ND1, MT-ND2, MT-ND3, MT-ND4, MT-ND4L, MT-ND6, MTCL3, MTHFD1, MTHFS, MTOR, MYLK, NBPF11, NCK1, NDRG3, NDUFS1, NEBL, NEDD4L, NEFL, NEFM, NEK3, NEUROD2, NFATC2IP, NFKBIA, NINJ2, NIPSNAP1, NKX2-2, NLRX1, NME1-NME2, NOC4L, NOD1, NOL3, NPC1, NR2C1, NR2F2, NRBF2, NRXN3, NTN4, NUP54, NXN, NXT2, NYNRIN, OLA1, OLFM2, OLR1, ORC5, ORMDL2, OSBPL9, OSGIN2, OST4, OVCA2, P2RX7, PACS1, PAK1, PALM2AKAP2, PAN2, PARD6A, PATJ, PCCB, PCGF5, PCYOX1, PDCD6, PDE1A, PDK4, PDLIM1, PDLIM3, PDZD8, PECR, PHF12, PHYKPL, PIGO, PIH1D1, PIK3CD, PITPNM1, PKDCC, PLCB3, PLEC, PLEKHA2, PLEKHG1, PLEKHO1, PMFBP1, PNO1, PNPLA3, POGK, POLR2A, POLR2B, POM121, PON2, PPAN-P2RY11, PPIF, PPP2R2B, PRAF2, PRCP, PREX1, PREX2, PRKAA1, PRKAA2, PRKACA, PRKAR1A, PRPF40A, PRPH, PRSS23, PRTG, PSMC3IP, PSMD5, PTCD2, PTER, PTPRD, PXMP4, PYDC1, RAB38, RAB3IP, RAB9A, RADIL, RAE1, RALGPS2, RANBP3L, RANBP9, RAPGEF3, RAPGEF4, RASEF, RASL11A, RBM24, RBP7, REEP3, RESF1, REXO1, RFK, RFNG, RFX5, RMI1, RNASEH2A, RNF144B, RNF217, RORA, RPL22L1, RPS6KA1, RPS6KA3, RRAS2, RRP8, RTF1, RTL5, RUNX1, RXRA, SACM1L, SALL4, SAP130, SCARB2, SCML2, SCN3B, SDCBP2, SEC11C, SEC14L5, SEC24D, SELENBP1, SELENOS, SELENOT, SFRP1, SFRP4, SFT2D2, SHISA8, SIK3, SIRPA, SIRT7, SLC13A5, SLC16A4, SLC1A2, SLC1A3, SLC25A1, SLC25A39, SLC2A1, SLC30A5, SLC35D1, SLC38A1, SLC38A2, SLC39A6, SLC39A7, SLC43A2, SLC45A4, SLC4A4, SLC4A7, SLC6A11, SLC6A6, SLC9A1, SLC9A5, SLIT1, SLTM, SLX1A, SLX1B, SMARCA2, SMIM7, SNRNP35, SNRPE, SNX13, SORBS3, SOX8, SP2, SPIB, SPMIP4, SPON1, SRCAP, SRPK1, SSNA1, SSTR2, SSTR3, ST20-MTHFS, ST8SIA3, STAMBP, STIM2, STK26, STUM, STXBP6, STYK1, SUN2, SUOX, SYDE2, TAF9, TAF9B, TARBP2, TBC1D9, TDP1, TEX35, TFPI, TFRC, THNSL1, THOC5, TIAM2, TIMM9, TIMMDC1, TIPARP, TLE2, TLE5, TLR4, TMBIM6, TMED10, TMED2, TMED9, TMEM135, TMEM39A, TNKS2, TNNI1, TPRKB, TRAF3IP2, TRAPPC1, TRIM2, TRIM71, TRMT112, TRPC3, TRPC4, TSPAN13, TTC19, TUBB3, TUSC3, TXNRD2, TYR, UBAP2, UBE2E3, UBE2V2, ULK1, UPF3A, USP35, USP44, USP49, UXS1, UXT, VAMP4, VAT1L, VCPKMT, VENTX, VWF, WASHC4, WDR20, WDR26, WDR31, WDR37, WDR44, WDTC1, WFIKKN1, XRCC1, YPEL3, YWHAE, ZBTB39, ZFHX3, ZFPM1, ZNF140, ZNF256, ZNF391, ZNF512, ZNF592, ZNF627, ZNF644, ZNF836, ZNF837, ZSWIM1

Column: ao3c06448_si_002.xlsx-Datasets_S2-Unnamed_15
Caption: ao3c06448_si_002.xlsx
Genes (585): AAK1, AARS1, ABCA3, ABCB10, ABCE1, ABHD10, ABHD18, ABI1, ACADM, ACAT1, ACD, ACTA1, ACTL6A, ADCY8, ADCY9, ADGRG6, ADH5, AEBP2, AFF4, AGA, AHSA1, AIG1, AK3, AKAP8, ALKBH3, AMD1, AMFR, AMPH, ANAPC13, ANAPC2, ANAPC7, ANXA4, AP1AR, AP1G1, AP3B1, AP4B1, ARFGEF3, ARFIP2, ARHGAP19, ARHGEF10, ARHGEF39, ARID2, ARMC8, ARPP19, ASCC1, ASMTL, ATAD1, ATCAY, ATG13, ATP2A2, ATP5MC3, ATP6AP2, ATP6V0A1, ATP6V1A, AURKB, B3GAT2, BCL7A, BCLAF3, BHLHE22, BIRC2, BIRC6, BLVRA, BRAF, BRIX1, BTBD10, BTBD17, C17orf75, C18orf21, C2CD2, C3orf52, CAB39L, CACYBP, CAMK4, CAND1, CAP1, CAV1, CBX3, CBX4, CCAR2, CCDC12, CCDC144A, CCDC181, CCNQ, CCPG1, CCT8, CDC123, CDC20, CDC42SE2, CDCA7, CDK5RAP2, CDKAL1, CELF1, CERS1, CHN1, CIRBP, CLDN5, CLTC, CMPK1, CNNM4, CNOT7, COL6A3, COLGALT2, COX5A, COX7A2, CPE, CPSF2, CRY1, CRYBG2, CTCF, CWF19L1, CYB5A, CYLD, CYP2U1, CYREN, DCAF1, DDIT3, DDX51, DENND2B, DET1, DHRS7, DHX29, DKK3, DMWD, DNAJB6, DOC2B, DTNBP1, E2F3, EAPP, EEF1A2, EFCAB14, EFNA2, EFNB3, EIF1AD, EIF2S2, EIF5, EIF6, ELOF1, ELP1, ENG, ENTPD1, EPHA4, ERCC6, ETF1, ETV3, FAAH2, FAF2, FAM131B, FAM234A, FARSA, FASTKD5, FBP2, FBXO4, FBXW11, FGF11, FGF2, FITM2, FLRT2, FRMD5, FUBP1, FXYD5, FYTTD1, G3BP2, GABPB1, GALNT1, GAMT, GAPDH, GATA3, GDAP2, GEMIN2, GFER, GFM1, GGH, GID8, GLIPR2, GLOD4, GLRX2, GLRX5, GNL1, GNL3, GOT1, GPANK1, GPATCH2, GPN2, GPS2, GREB1L, GRHPR, GSTO1, GSTO2, GTF2A1, GTF2B, H1-2, H1-4, H1-6, H2AC13, H2AC14, H2AC20, H2AC21, H2AC7, H2AC8, H2BC11, H2BC12, H2BC13, H2BC17, H2BC18, H2BC26, H2BC5, H2BC9, H3-3B, H3C12, H4C6, HAVCR2, HBS1L, HDAC5, HERPUD1, HIKESHI, HIPK1, HMBOX1, HMGB3, HNRNPH2, HNRNPR, HPR, HSP90AA1, HSPA12B, HSPA14, HSPA8, HSPE1, HYOU1, ICAM1, ICE2, IDH3A, IL1RAP, ILF2, IMPA2, INPP5K, INTS12, INTS2, INTS4, INTS7, IPO11, ISCU, ITPR2, JAKMIP3, JMJD7, JUNB, KCMF1, KCNMB2, KCNN1, KDM2A, KDM4A, KIF15, KIT, KLHDC10, KPNA6, KREMEN1, LAMA5, LAMP1, LARP1B, LDLR, LEMD1, LEMD2, LIN37, LIN52, LIN9, LMOD1, LMTK2, LNPK, LNX1, LPGAT1, LPIN2, LRRC42, LRRC4B, LRRFIP2, LRRTM3, LTO1, LYRM9, LYST, M6PR, MACROH2A2, MAFB, MAK16, MAP1LC3A, MAP3K13, MAP3K2, MAP4K3, MAP7D1, MAP9, MAPK6, MATR3, MAX, MBTPS2, MCPH1, MCRS1, MED13, MET, MFAP1, MGAT4C, MICU2, MIPEP, MIPOL1, MLH1, MMUT, MN1, MRC2, MRPL15, MRPL21, MRPL22, MRPL39, MRPL52, MRPL58, MSH6, MTDH, MTERF3, MVK, MXD1, MYO1B, NAA15, NAA16, NAIP, NARS1, NAT10, NCAPD2, NDEL1, NDUFA6, NDUFB9, NDUFV3, NEIL2, NELFA, NEMF, NFX1, NIFK, NIPA1, NIPA2, NMU, NOC4L, NOL6, NOLC1, NOP56, NOP58, NPAS4, NPLOC4, NRP2, NSMCE3, NTHL1, NTS, NUBP1, NUDT21, NUDT4, NUF2, NUP160, NUP58, NUP93, NUTF2, OCRL, OIP5, OPTN, OSCP1, OTUB2, OTULINL, PA2G4, PAK1IP1, PARM1, PARP2, PASK, PCDHB15, PCGF1, PCID2, PCSK1N, PDE4DIP, PDHX, PDZK1, PEX5L, PHF11, PHLDA3, PI4KB, PIAS4, PIK3AP1, PIN4, PLCB1, PLCB4, PLD3, PLEKHA3, PLEKHG5, PLEKHM1, PLK3, PLPBP, PLXNA1, PLXNC1, PMPCA, PNN, PNPLA8, POLR1C, POLR2I, POLR2K, POU2AF1, PPAN, PPIL4, PPIL6, PPIP5K2, PPM1B, PPP1R15A, PPP1R2, PPP4R2, PRDX2, PRDX3, PREPL, PRMT1, PRODH, PRPF18, PRPF4, PSMD3, PSMD8, PTGIS, PXYLP1, QTRT1, RAB3D, RAB3GAP2, RAB6A, RAB7A, RAD17, RAD51AP1, RARA, RARS2, RBBP5, RBM39, RBSN, RC3H1, RC3H2, REC8, REEP1, RFC1, RFX4, RGS20, RHEB, RHOBTB3, RIN2, RIOK3, RND3, RPA2, RPL3, RPN2, RPS9, RRAGD, RYBP, S100A13, SAFB, SAMD13, SAR1B, SAV1, SAXO2, SBDS, SBNO1, SCG2, SEC23B, SEC61A1, SEL1L, SELENOS, SEMA6B, SERINC3, SESN2, SETD1B, SHISA4, SHLD3, SIAH2, SIPA1L2, SIRT7, SLC17A8, SLC20A1, SLC25A23, SLC29A3, SLC2A4RG, SLC35A2, SLC41A2, SLC45A2, SLC4A8, SLC7A5, SMARCC1, SMCR8, SMG5, SMPD1, SMTN, SNAI2, SNAP25, SNX6, SPAG9, SPINK5, SPTBN1, SQLE, SREK1IP1, STAG2, STRN3, STX6, SUCLA2, SUGP1, SUGT1, SUPV3L1, SYNE1, SYNGAP1, SYNJ1, TAB3, TAF1D, TAF6L, TAX1BP1, TBC1D23, TBL1XR1, TCP1, TEX30, TF, TFIP11, TGFBR1, THOC1, THOP1, TIMM10B, TIMM17B, TIMM23B, TM9SF3, TM9SF4, TMEFF1, TMEM120B, TMEM179, TMEM33, TMEM60, TNFAIP2, TNFRSF10A, TNFRSF10B, TNFRSF11B, TNFSF10, TNNT2, TOB1, TOGARAM1, TOMM22, TOP2A, TOPBP1, TP53BP1, TRAF6, TRAM1L1, TRANK1, TRAPPC3, TRIB3, TSLIG3B, TSPAN6, TSPYL2, TTC3, TTLL5, TXNL1, UBAP1, UBE2G2, UBR1, UBTD2, UCHL5, ULBP2, URM1, USP15, USP42, UTP14C, UTP15, VAC14, VCP, VPS11, VPS13B, WARS1, WDPCP, WDR3, WDR36, WDR43, WDR82, XPO5, XPOT, XRCC6, XRN2, YTHDF2, YTHDF3, ZBED1, ZBTB11, ZBTB12, ZBTB2, ZC3H15, ZCCHC14, ZIC4, ZNF207, ZNF449, ZNF608, ZNF629, ZNF805, ZNRF2, ZPR1

Column: ao3c06448_si_002.xlsx-Datasets_S2-Unnamed_18
Caption: ao3c06448_si_002.xlsx
Genes (350): AACS, ABCD3, ACRV1, ACSF3, ACSL3, ACVR2B, ADA, ADAMTS16, ADAMTS7, ADNP2, AK4, AKAP9, AKIRIN2, ALCAM, ALDH9A1, ALKBH8, ANAPC7, ANKRD17, AOPEP, AP3B2, AP3M2, AP5M1, APBB2, APLP1, APLP2, AQR, ARFGEF1, ARHGAP32, ARID4A, ARL4A, ARRB2, ARSB, ATAD2B, ATG2B, ATP2B1, ATP6V0D1, ATP6V1E1, ATP8A1, BAIAP2, BAZ2B, BCAS1, BNIP3, BSN, BTN3A1, BTN3A2, C2CD5, CACNA1A, CALB2, CALR, CAMKK1, CAMSAP1, CAMSAP2, CAND1, CAPZB, CASKIN1, CCT5, CD44, CD47, CD81, CDC27, CDC42BPA, CDC5L, CDC6, CEL, CEP97, CHD8, CHMP4B, CIAO1, CLCN5, CNOT10, CNOT2, CNTN1, CNTN4, CNTNAP5, COL11A2, COL1A1, COL5A1, COPS8, CRADD, CRH, CRIPT, CSE1L, DAAM1, DACH1, DAZL, DCAF11, DCN, DCTN1, DDX52, DENND4A, DHX37, DHX9, DLGAP4, DLK1, DMXL2, DNAJC14, DNASE1L1, DNM1L, DOCK4, DST, DUSP22, DUSP23, DUSP3, DYNC2H1, EEF2K, EFTUD2, EIF1, EIF1B, EIF4G3, ENTREP3, EPCAM, EPHA1, ERCC6, ERGIC2, ETHE1, ETS2, ETV1, EXOC1, EXTL1, FAM120B, FANCM, FASTKD2, FBN3, FERMT2, FGD3, FGF17, FGR, FIBCD1, FKTN, FLII, FN3K, FOXN3, FUCA2, G6PD, GAB2, GJA4, GLCCI1, GTF2A2, HAPLN3, HECW1, HECW2, HERC2, HOMEZ, HOXB2, HS6ST1, HSCB, HSPA12A, HTRA2, IFT81, IGSF1, IGSF9B, ITGA6, ITSN1, JAK2, JMJD7, JRK, KANSL1L, KIAA2013, KLHL1, KPNA5, KRR1, LAP3, LCMT1, LGALS8, LIMK2, LPIN2, LPXN, LY96, LYPLA1, MAPK8IP3, MATR3, MCM4, MED18, MEX3C, MFGE8, MFN1, MMP16, MRPL36, MRPL43, MRPS28, MSH3, MTMR6, MTREX, MYBPC1, MYL6B, MYT1, NAA35, NAP1L4, NBN, NBPF15, NCOA1, NEGR1, NFKB1, NFKBIB, NGEF, NIN, NIP7, NISCH, NOL4, NOL6, NOTCH2, NPTN, NRCAM, NUP88, OLFM1, OTUD5, OXNAD1, P4HA1, P4HA2, PAIP1, PAIP2, PANX2, PARK7, PBX3, PC, PCBP1, PCGF2, PDCD4, PDZD2, PGM2L1, PHF20L1, PHGDH, PHKA1, PIK3C2B, PINLYP, PLCD1, PLEKHA4, PLEKHG4B, PLPP3, POFUT4, POLA2, POLI, PPFIBP1, PPIC, PPM1F, PRICKLE2, PRKAG2, PSMD1, PSPC1, PTCD3, PTPRM, PUM2, PWWP2A, PYGL, RAC3, RAD21, RALGDS, RAP2C, RAPGEF4, RBFOX1, RCBTB1, RCN2, RELCH, REPS1, RGMB, RHOJ, RIMS3, RNF112, RNF152, RNF169, RNF216, RNF31, RNF40, RPP14, RPS15, RPS19, RPS6KB2, RTL1, RTL10, SAMHD1, SCN1A, SEMA6B, SENP6, SETD2, SGIP1, SHISAL1, SKIC3, SLC22A5, SLC25A37, SLC25A46, SLC32A1, SLC38A9, SLC39A14, SLCO1A2, SMARCAD1, SMARCAL1, SNAPC2, SNX4, SORBS1, SPEF2, SPG11, SRGN, SRPK3, STAG1, STARD10, STARD3NL, STAT5B, STX18, STX3, SUB1, SULF1, SUPT4H1, SYT1, TBC1D22A, TDP2, TEX10, TFB1M, THADA, THSD4, TIMP2, TMED9, TMEM132B, TNFRSF21, TOP1MT, TRAPPC11, TRHDE, TRIM24, TRMT6, TSTD2, TUBGCP5, TYW1, U2SURP, UBFD1, UBR5, ULK1, UNC5A, USP33, USP7, VANGL2, VPS13D, VTA1, WAC, WDR5, WFIKKN2, WNK2, XIAP, XYLT2, ZBTB46, ZC3H11A, ZFYVE9, ZNF292, ZNF30, ZNF507, ZNF536, ZNF623, ZNF678, ZNF69, ZNF768, ZNF804A, ZZZ3

Column: ao3c06448_si_002.xlsx-Datasets_S2-Unnamed_21
Caption: ao3c06448_si_002.xlsx
Genes (89): ABT1, ACAP2, ALG5, AMPD3, ANKRD13D, ANOS1, ARRB2, BPTF, CAPNS1, CAT, CIBAR1, CLDN5, CLPX, DHRS12, DKK1, DNTTIP2, EIF1AX, GGA3, GIT1, GMPPB, GNG7, GTPBP3, GTPBP8, HCFC2, HEY2, HOXA7, HOXA9, HOXB2, HOXB3, HOXB4, HTT, IDH1, INHBA, KANSL1, KCTD13, KIF1B, KISS1R, LPAR6, LTV1, MAN1B1, MAZ, MLC1, MRPS15, MRPS18A, MT-ND5, NAA60, NANS, NDUFA3, NES, NODAL, NPPA, NT5C2, OPRL1, OTUD5, PBX3, PDZD7, PFDN6, PLAU, POLD2, POU2F2, POU6F2, PPP1R12B, PPT2, PRPS1, PSMB2, PXMP4, RAB27B, RAB8A, RBP1, RIMKLB, SINHCAF, SLC16A9, SMPD2, SORL1, SORT1, SOX3, STK11, TBC1D4, TIPIN, TMEM205, UBA5, UBE2Q2, USF2, UTP23, VCPIP1, WASL, ZDBF2, ZNF341, ZNF345

Column: ao3c06448_si_002.xlsx-Datasets_S2-Unnamed_24
Caption: ao3c06448_si_002.xlsx
Genes (77): AATF, ABCC9, ACOT11, AMY2B, ARHGEF28, ASCC3, ASXL2, ATP5MC3, BCL6, BID, BMI1, CACNA2D1, CCDC93, CDC40, CDH11, CIART, CLEC16A, CTU1, DCAF12, DCP1B, DNAJC8, EFNB2, EIF3J, EIF6, EMSY, ERBB4, FBXW8, FBXW9, GTF2E2, KLHL25, KLHL7, KMT2A, LUC7L2, MCFD2, MESP1, MOCS3, MORC2, MPHOSPH8, NCK1, NDUFS3, NPAS2, PIKFYVE, PLCD4, POLK, POLM, PPP2R1A, PRPF38A, PSMB3, PTPRA, R3HDM4, RAMP1, RBBP8, RCL1, RET, RNF126, RORA, RTRAF, SBF2, SEMA5A, SETD6, SGK1, SNAPIN, SRSF3, SUMO3, TCP11L2, TGFA, TLK2, TNFSF10, TPD52, TSLIG2, TTC14, UGGT2, USB1, USP4, WDR18, WRN, YEATS2

Column: ao3c06448_si_002.xlsx-Datasets_S2-Unnamed_27
Caption: ao3c06448_si_002.xlsx
Genes (53): ABRAXAS2, ACOT1, ACOT9, AP1B1, ASRGL1, BCR, CCDC86, CDK2AP2, CLPP, COMMD6, COPS8, CRELD2, DERA, EXD3, FADS6, FEM1B, FZD1, GCFC2, GMPPA, GPKOW, GRIN2A, H4C6, HIGD1A, HSD17B12, ICE2, IFT88, IMMP1L, KCNJ3, KCNT1, LRRC34, LRRK2, MNAT1, MRPL19, MRPL46, NABP2, NSDHL, PLIN3, POP1, PSMD11, RAB43, RNF122, SCFD1, SENP3, SH2D5, SOCS5, SRP68, TAF11, TDRKH, TMEM69, TRIM25, UBE2M, URI1, WDSUB1

Column: ao3c06448_si_002.xlsx-Datasets_S2-Unnamed_30
Caption: ao3c06448_si_002.xlsx
Genes (43): ACADSB, ACOX1, ACTR1B, AKR1A1, ANGPT2, ANKIB1, ANKRD36C, APBA3, CALB1, DEPTOR, DNAAF4, EXOC5, FRK, GAD2, H2BC14, HOOK3, HTATIP2, KIAA1328, KLRD1, KYNU, LMBRD1, LRRC45, MAPKAP1, MKKS, MMP1, MTRR, NMNAT3, NRP1, NSD3, PFKL, PFKP, PHF23, PPFIA2, PTPN2, PTPN20, RAC1, RASEF, SAE1, TBC1D8B, TIGAR, TKT, TNRC6C, WDPCP
